Gene lists read by software from the paper's tables and supplementary files (Rummagene). Names were converted to human gene symbols, whatever the organism studied; row order is not kept.

Genes (7): POLR3F, POLR3H, C4A, C9, NUCLEOLIN, POLR3G, SUPT20H
Column: fpls-13-995825.nxml--Unnamed_2
Caption: leaves and stems were used as explants. The observations were recorded after 45 days (**Table 1**)  Combinations of auxins and cytokinin used in initiation media with leaf and stem explantsC2C6C11C15C27C33C36

Paper: PMC9574544
